Paper: PMC12757480
Source: Rummagene, which extracts columns of genes from supplementary tables. Genes are given as human symbols even where the study used another organism, and not in the table's order.

Column: mmc3.xlsx-Gene_Sets-Gene
Genes (79): APAF1, ATG12, ATG16L1, ATG3, ATG5, ATG7, ATP2A1, ATP2A2, ATP2B1, ATP2B2, ATP5F1A, ATP5F1B, BAK1, BAX, BBC3, BECN1, BID, CACNA1C, CACNA1D, CACNA1G, CASP3, CASP7, CASP8, CASP9, CAT, COX4I1, CYBB, CYCS, DIABLO, DUOX1, DUOX2, FAS, GPX1, GPX4, GSR, HCN1, HCN2, HCN3, HCN4, KCNA2, KCNH2, KCNJ2, KCNQ1, KCNQ2, KCNQ3, KCNQ5, MAP1LC3A, MAP1LC3B, NDUFA1, NDUFB5, NFE2L2, NOX1, NOX4, ORAI1, ORAI2, PIK3C3, PMAIP1, PRDX1, PRDX2, PRDX3, SCN1A, SCN2A, SCN3A, SCN4A, SCN5A, SDHB, SLC8A1, SLC8A2, SLC8A3, SOD1, SOD2, SQSTM1, STIM1, TFEB, TRPC1, TRPC6, ULK1, ULK2, UQCRC1
